Paper: PMC12650337
Source: Rummagene, which extracts columns of genes from supplementary tables. Genes are given as human symbols even where the study used another organism, and not in the table's order.

Column: biomolecules-15-01596.nxml-Table_2-Protein
Genes (5): OIT3, H4C1, CCDC25, ANPEP, KLHL41
